Paper: PMC4589974
Gene lists read by software from the paper's tables and supplementary files (Rummagene). Names were converted to human gene symbols, whatever the organism studied; row order is not kept.

Column: 12890_2015_Article_103.nxml--Unnamed_0
Caption: cytokine levels were compared between these two groups. The results are summarized in Table **4**  Plasma chemokines and mucus volume density in current smokers vs. non- or ex-smokersChemokinesCXCL8IP10CCL2CCL7CCL22CCL3CCL4Th1IL12p40Th2IL9Th17IL6IL17OtherIFNα2IL1βIL10IL15TGFαVEGF
Genes (12): CCL2 CCL22 CCL3 CCL4 CCL7 CXCL8 IL10 IL15 IL17A IL6 IL9 VEGFA
